Paper: PMC3127207
Gene lists read by software from the paper's tables and supplementary files (Rummagene). Names were converted to human gene symbols, whatever the organism studied; row order is not kept.

Column: IJBS-7-101.nxml--Gene
Caption: stimulated MCF-7 cells, luteolin significantly modulated the expression of genes in 15 out of 11**2**  Genes in the ESP Whose Expression was Significantly Changed by Estradiol (5 nM) or luteolin (17.5 μM) Treatment of MCF-7 Cells for 5 HoursCREBBPEP300ESR1GTF2H2aNCOA3aNCOR2PGRPOLR2J2SMARCA4TRRAPGeneCTBP2DDX5GRB2HNRPDNCOR1NRASNRIP1PCK2POLR2ATAF5LTAF6LTAF9
Genes (9): CCNA2 CDC20 CDC25B CDKN1B MAD2L1 PCNA PLK1 PRKDC PTTG1
